Paper: PMC10017707
Gene lists read by software from the paper's tables and supplementary files (Rummagene). Names were converted to human gene symbols, whatever the organism studied; row order is not kept.

Column: 41467_2023_37147_MOESM5_ESM.xlsx-Fig1e-SYMBOL
Genes (20): GATA5, TSHZ2, PRRX1, HES6, RFX7, HNF4A, SOX5, MAFF, SNAI1, NR2F2, TWIST2, TSHZ1, FOXQ1, FOXM1, RFX5, EHF, ZFPM1, SIX4, NR2F1, FOXO1

Column: 41467_2023_37147_MOESM5_ESM.xlsx-FigS2d_TCGA-Unnamed_0
Genes (55): SPECC1, NR2F1, LSP1, BBX, KIDINS220, ETV1, CDK20, MXRA8, ZNF25, TFAP2A, TCF4, SYNE1, DPYSL3, MPP7, CCL2, FLNC, DUS2, OMD, BICD2, CCL13, PRELID2, ARHGAP31, IL6R, NQO1, GAB1, LMNB1, CPE, ARK2N, CAVIN3, CDKN2C, SNX30, MYO9B, PIP4P2, SLC12A4, MCUB, GLI3, CPQ, SEMA4C, CCL8, SLC25A33, LNPK, TXNDC5, SIGLEC15, PXDN, ANKFY1, TMEM144, NEK2, ADCY7, RHOJ, DCAF4, CALD1, ZNF608, EMP3, LRP11, SH3BP4

Column: 41467_2023_37147_MOESM5_ESM.xlsx-FigS2d_CPTAC-Unnamed_0
Genes (99): SYNE1, ARHGAP31, ADCY7, KPNA6, PLSCR2, ENTHD1, TFAP2A, MYBBP1A, PSMD1, SPECC1, HAUS1, SNX30, SEMA4C, PCDH19, MXRA8, NR2F1, LANCL3, PDSS2, BICD2, CAVIN3, KIDINS220, BAALC, DCAF4, ZFHX4, EYA1, MPZL1, METTL21A, ANKFY1, LMNB1, NOP58, CNN3, SLC12A4, ZNF25, DCAF4L1, NQO1, MCUB, PRELID2, CDKN2C, RNF181, MPP7, PEG3, PLSCR1, ARK2N, RFTN2, TCF4, FLNC, GLI3, SLC4A8, GAB1, SIGLEC15, ADGRV1, RHOJ, ITGB7, VIM, TXNDC5, ARSA, OMD, DPYSL3, CDC25C, PXDN, HHATL, CPE, ATF7, IL6R, CCL8, MYO9B, TCEA1, LSP1, CCL13, CALD1, LGALS1, PIP4P2, PEA15, ETV1, SH3BP4, CBX1, TMEM144, TXN, CPQ, BBX, ARHGAP18, DUS2, TIMP1, ZNF608, KLK9, SLC25A33, LRP11, TMEM59, ZNF462, SYN3, LNPK, CCL2, EMP3, NEK2, RTN4, ADD2, CCDC117, CDK20, TRAPPC3
